Source: Rummagene, which extracts columns of genes from supplementary tables. Genes are given as human symbols even where the study used another organism, and not in the table's order.

Genes (25): MUC3A, KPLCE, SLC2A14, CIP2A, KRT73, HEATR1, IMPA1, WDFY1, GNS, NCAPD3, TOPBP1, PDCD11, PNP, PFDN5, STEAP3, BICDL2, FAF1, PTTG1IP, GSDMA, TNFRSF10B, RP2, RRAS2, MUS81, VDAC2, RAP2A
Column: 41467_2025_66549_MOESM3_ESM.xlsx-TOP25_hits_per_condition-Unnamed_1

Genes (25): MARF1, TSSC4, UFD1, BLTP3A, CIP2A, PFDN4, BLOC1S1, PINX1, PTK2, KRT84, GSTK1, ACBD3, BPNT2, PLAU, HSPB8, FMR1, PTPN14, NOC2L, ERCC1, BICDL2, TOPBP1, MLLT11, ATN1, APLP2, LPIN1
Column: 41467_2025_66549_MOESM3_ESM.xlsx-TOP25_hits_per_condition-Unnamed_5

Paper: PMC12765896
